Paper: PMC6221395
Source: Rummagene, which extracts columns of genes from supplementary tables. Genes are given as human symbols even where the study used another organism, and not in the table's order.

Column: atv-38-2678-s002.docx-1-Target_antigen
Genes (7): ITGA2B PECAM1 C3 SELP GP5 ICAM1 MRC1
